Paper: PMC5989750
Source: Rummagene, which extracts columns of genes from supplementary tables. Genes are given as human symbols even where the study used another organism, and not in the table's order.

Column: CAS-109-1843.nxml--Gene
Caption: status of p53 from H460; H460 has wild‐type p53 while H358 is null for p53.**1**  List of 24 overlapping genes between H460 and H358eIF2β (EIF2S2)RANXPO1RPL6RPL10RPL14RPS13RPSAPSMA2PSMA3PSMD2PSMD6EFTUD2HNRNPCPRPF40ASNRNP200TUBA1CPAFAH1B1RRM1POLR2BPOLR2DPOLR2FRBX1CSE1L
Genes (23): CSE1L, EFTUD2, HNRNPC, PAFAH1B1, POLR2B, POLR2D, POLR2F, PRPF40A, PSMA2, PSMA3, PSMD2, PSMD6, RAN, RBX1, RPL10, RPL14, RPL6, RPS13, RPSA, RRM1, SNRNP200, TUBA1C, XPO1
